Gene lists read by software from the paper's tables and supplementary files (Rummagene). Names were converted to human gene symbols, whatever the organism studied; row order is not kept.

Genes (8): SRSF2 RPL34 CCSER1 AGR3 SVIP BBS9 UBB SSU72
Column: genes-11-00349.nxml--Gene_Name
Caption: in cis, the first five and the last three lncRNA-gene pairs were listed in **Table 2**  Differentially expressed lncRNA-gene pairs between high and low sperm motility groupsCCSER1BBS9SVIPAGR3RPL34UBBSSU72SRSF2

Paper: PMC7230152
